Source: Rummagene, which extracts columns of genes from supplementary tables. Genes are given as human symbols even where the study used another organism, and not in the table's order.

Genes (31): AHR, ALCAM, CCN2, COL9A1, CST5, E2F1, E2F2, E2F3, GRIP1, KAT5, LIMS1, NDN, NUP107, NUPR1, PGK1, PHB1, PHF8, RBL2, RGS1, RRP1B, S100A10, SHOX, SMARCE1, SP100, TBX2, TCF7L2, TGFB1, TMPO, TNFAIP2, TNRC6A, ZNF423
Column: mmr-18-01-0049.nxml--Upstream_regulator
Caption: predicted to be activated or inhibited in the sinomenine treated group are presented in **Table XII**  Upstream analysisCST5E2F3SP100SMARCE1E2F2E2F1TCF7L2MmpNUP107TMPOZNF423PGK1GW 5074Boc-D-FMKRbAHRTBX2PHF8S100A10LIMS1GRIP1ALCAMTNRC6ANUPR1N-Ac-Leu-Leu-norleucinalTIP60SHOXRBL2RRP1BCOL9A1PHBGamma-tocotrienolCTGFTGFB1DactolisibTNFAIP2RGS1NDNLipopolysaccharide

Paper: PMC6059692
